Paper: PMC11676858
Source: Rummagene, which extracts columns of genes from supplementary tables. Genes are given as human symbols even where the study used another organism, and not in the table's order.

Column: pone.0315980.s004.xlsx-Feuil1-scRNA-seq_Treg_vs_all
Genes (555): ABI1 ABI3 ACOT9 ACP5 ACTA2 ACTB ACTG1 ACTN4 ADAT2 ADRM1 ADTRP AGTRAP AKIP1 AKIRIN2 ALDOA ANKRD10 ANP32A ANTKMT ANXA11 ANXA7 AP1S2 AP2M1 APLP2 APOBEC3C ARF1 ARF6 ARHGDIB ARHGEF12 ARID5B ARL6IP1 ARL6IP5 ARPC1B ARPC2 ARPC3 ARPC4 ARPP19 ASB2 ASXL1 ATOX1 ATP13A3 ATP1B1 ATP5F1A ATP5F1B ATP5F1C ATP5F1E ATP5IF1 ATP5MC3 ATP5MF ATP6V0E1 ATRX B2M BACH1 BATF BAX BBLN BCL2L1 BEX3 BIRC3 BRK1 BTG3 BUB3 CACYBP CALM3 CALR CAP1 CAPZA1 CARD16 CARHSP1 CASP1 CBX3 CCDC12 CCDC141 CCDC32 CCM2 CCND2 CCNDBP1 CCNG2 CD2 CD247 CD27 CD28 CD4 CD53 CD58 CD59 CD63 CD7 CD70 CD74 CD79B CDIP1 CDKN2A CDV3 CENPM CFAP20 CFLAR CHMP2A CHST11 CISD2 CISD3 CISH CKLF CLIC1 CLTA CLTB CMTM3 CMTM6 CMTM7 CNIH1 COMMD3 COMMD7 COPE CORO1A CORO1B COX17 COX5A COX5B COX6A1 COX7A2 COX7A2L COX8A COXFA4 CRADD CREB3L2 CREM CSF1 CSK CST7 CTLA4 CTNNB1 CTSA CTSC CTSS CUL9 CUTA CXCR3 CXCR6 CYRIB DCPS DDB2 DDHD1 DDX24 DNPH1 DOK2 DUSP10 DUSP16 DUSP4 DYNC1I2 DYNLL1 DYNLRB1 ECH1 EFHD2 EID1 EIF3J EIF4E ELOB EMC7 ENO1 ENTPD1 EPHX2 EPSTI1 ERH ETV7 EZR F5 FAM110A FAM53B FANK1 FAS FCMR FKBP1A FMNL1 FOXN3 FOXP3 FRMD4B G3BP2 GABARAPL1 GABARAPL2 GADD45A GALM GAPDH GATA3 GBP2 GBP4 GBP5 GCHFR GCNT1 GK GLCCI1 GLRX GNG2 GNG8 GNPTAB GPX1 GRSF1 GSTO1 GTF3C6 H3-3A HADHB HAPLN3 HAVCR2 HCLS1 HDAC7 HDIP1 HERPUD1 HLA-A HLA-B HLA-DMA HLA-DPA1 HLA-DPB1 HLA-DQA1 HLA-DQB1 HLA-DRA HLA-DRB1 HLA-DRB4 HLA-DRB5 HLA-E HMGN2 HNRNPA2B1 HNRNPA3 HNRNPC HNRNPK HNRNPLL HNRNPR HOXB2 HPGD HPRT1 HS3ST3B1 HSD17B10 HTATIP2 ICA1 ICAM3 ICOS ID3 IDI1 IFI27L2 IFI6 IFNAR2 IGFLR1 IKZF2 IKZF4 IL10RA IL12RB1 IL1R1 IL1R2 IL21R IL2RA IL2RB IL2RG IL32 INPP5F IQGAP1 IRF1 ISCU ISG20 JAK1 JAKMIP1 JPT1 KCNN4 KMT2E LAG3 LAIR2 LAMTOR5 LAPTM4A LAPTM4B LASP1 LAT LAX1 LAYN LCK LDHA LEPROT LGALS1 LGALS3 LIMA1 LMCD1 LMNA LRPAP1 LSP1 LTA LTB LY6E LYPLA1 LYST MAF MAGEH1 MALT1 MAN1A2 MAP1LC3A MAP2K3 MARCHF3 MAST4 MAT2B MCM5 MDH1 MGAT1 MGST2 MIIP MORF4L1 MPC2 MRPL33 MRPL51 MRPS6 MSI2 MT-CO1 MT-ND5 MT1E MT2A MYL6 MYL6B MYO1G MZB1 NABP1 NAMPT NCF4 NCOA3 NCOR2 NDFIP1 NDFIP2 NDUFA13 NDUFA6 NDUFB1 NDUFB4 NDUFB8 NDUFC1 NDUFC2 NDUFS6 NDUFV2 NEDD9 NIBAN1 NICOL1 NINJ1 NINJ2 NOP10 NOP58 NT5C NUDT5 OAS1 OAZ1 OTUD5 PAIP2 PAK2 PARK7 PARP1 PBXIP1 PCED1B PELI1 PFN1 PGAM1 PHACTR2 PHLDA1 PHPT1 PHTF2 PIM2 PIM3 PKM PMAIP1 PMF1 PMVK POMP POU2F2 PPM1G PPP1CA PPP1R12A PPP1R18 PPP2CA PPP4C PRDM1 PRDM2 PRDX1 PRDX2 PRDX3 PRDX5 PRF1 PRKAR1A PRNP PRR13 PSAP PSMA2 PSMA4 PSMA5 PSMA7 PSMB1 PSMB3 PSMB6 PSMB8 PSMD4 PSMD8 PTP4A3 PTPN22 PTPN7 PTPRJ PTTG1 RAB10 RAB11FIP1 RAB33A RAC1 RAC2 RAD21 RANBP1 RAP1A RASGRP1 RBX1 REL REXO2 RFTN1 RGS1 RHBDD2 RHOC RHOF RHOG RHOH RNF145 RNF187 RNF213 RPS27L RTKN2 S100A4 SAMHD1 SAMSN1 SAR1B SAT1 SCAMP2 SCAND1 SCP2 SDC4 SDF4 SEC11C SEC14L1 SELENOT SELL SELPLG SERBP1 SERPINB9 SFT2D1 SGMS1 SH2D2A SH3BGRL SH3KBP1 SHMT2 SIRPG SIT1 SKAP1 SKAP2 SLA SLAMF1 SLC16A1 SLC25A3 SLC3A2 SLIRP SMC4 SMS SNU13 SNX5 SNX9 SOD1 SON SOX4 SPATS2L SPCS1 SPOCK2 SPPL2A SQSTM1 SRGN SRP14 STAM STARD7 STAT3 STK17B STMN1 SUB1 SUMO1 SUMO2 SURF4 SYNE2 SYNGR2 TANK TAP1 TAX1BP1 TBC1D4 TBCB TENT5C TERF2IP TFRC THADA TIGIT TLK1 TM9SF2 TMBIM6 TMCO1 TMED9 TMEM154 TMEM50A TMEM59 TNFRSF18 TNFRSF1B TNFRSF4 TNFRSF9 TNIK TNIP1 TNIP2 TNIP3 TOP1 TPI1 TPM4 TPP1 TPR TRAF1 TRAF3 TRAPPC1 TRIB1 TRIB2 TSPAN17 TSPAN5 TTN TUBA1B TUBB TULP4 TXN TXNDC11 TXNDC17 TYMP UBC UBE2B UBE2D2 UBE2N UBL5 UCP2 UGP2 UQCR10 USP15 UXS1 VAMP5 VAMP8 VASP VCF1 VCP VMP1 VOPP1 WDR1 WDR83OS WSB1 YWHAB YWHAE YWHAH ZBTB32 ZBTB38 ZC2HC1A ZC3H12D ZC3H7A ZFAND5 ZNF101 ZNF292 ZNF706 ZNRF1

Column: pone.0315980.s004.xlsx-Feuil1-Patrimony_Treg_vs_all
Genes (200): A4GNT ACACB ACAN ACKR4 ACSM1 ACY1 ADCY9 ANKRD2 APBB2 APOL2 ASS1 ATP12A ATP2B3 ATP7A ATP7B AZIN1 AZIN2 BAX BCL2A1 BCL2L1 BCL2L11 BCL2L2 BPNT2 C1GALT1 CAMP CASP1 CASP7 CCDC116 CCDC148 CD226 CD27 CD274 CD320 CD40 CD59 CD70 CD79A CD80 CD86 CD8A CEBPD CEBPE CEBPG CERK CILP CIZ1 CNMD CNNM3 COL13A1 COL20A1 COL2A1 COL4A1 COL4A2 COLGALT2 COQ8B CORO6 COX7B COX8A CPEB1 CSNK1G2 CSTA CTSL CXCR4 DBP DES DIPK1B ECM1 EHF EXOC2 EXOC5 FBP1 FCGR3A FCGR3B FGB FOXP3 FPGT-TNNI3K GALC GBP1 GBP3 GBP7 GLIPR1 GLMP GOLGA5 GOLT1A GZMB HLA-DMB HLA-DPA1 HLA-DPB1 HLA-DQA2 HLA-DQB1 HLA-DRA HLA-DRB1 HLA-DRB5 HLA-F HLA-G HLF HMGA1 HOXB9 IKZF5 IL10 IL11RA IL15 IL1A IL1B IL2 IL21 IL2RA IL2RB IL2RG IL33 IL4R IL7 IL7R INS INS-IGF2 IRAK4 IRF2 IRF4 ITGA9 ITIH3 JAK1 JAK3 KHDC4 KIR3DL2 LCA5L LCK LCN2 LILRB1 LTA LTB LTBR MAN1B1 MLANA MOAP1 MYF5 NEBL NECTIN2 NFATC2 NGFR NUDT16 ODC1 OR51C1 PEAK1 PHTF1 PIK3R1 PIK3R2 PRKAB1 PRKAG1 PVR PYDC2 RIPK2 ROMO1 SAT2 SCAMP1 SCARA3 SCCPDH SECTM1 SEMG2 SH3BP4 SIRPA SIRPB1 SIRPB2 SIRPD SIVA1 SLC19A2 SLC22A16 SLC25A51 SNAPC5 SOCS1 STAT5A STAT5B SUSD3 TAPBP TAPBPL TBC1D1 TCF25 TLNRD1 TMEM67 TMOD1 TNFRSF14 TNFRSF1A TNFRSF1B TNFSF14 TNFSF18 TNFSF4 TNFSF9 TP53INP1 TRAF1 TRAF2 TRAF3 TRAF4 TRAF5 TREX2 TTYH3 VCAN VPREB1 WFDC9 ZAP70 ZFP90 ZNF821

Column: pone.0315980.s004.xlsx-Feuil1-scRNA-seq_Treg_vs_Thelper
Genes (223): ACP5 ADAT2 ADTRP AKIP1 ANTKMT APLP2 APOLD1 AQP3 ARID5B ARL4C ARPP19 ARRDC3 ATOX1 ATP1B1 BATF BAX BCL2L1 BEX3 BID BIRC3 BTG2 BTG3 CARD16 CASP1 CCM2 CCND2 CCNG2 CCR6 CD27 CD28 CD70 CD74 CD79B CDKN1A CDKN1B CDKN2A CISH CLDND1 CRADD CREB3L2 CREM CSF1 CST7 CTLA4 CTSA CTSC CTSS CUL9 CXCR3 CXCR6 CYCS DNAJB4 DNPH1 DOK2 DUSP10 DUSP16 DYNC1I2 EFHD2 EGR1 EMP3 ENO1 EPHX2 F5 FANK1 FAS FCMR FLT3LG FOSB FOSL2 FOXN3 FOXP1 FOXP3 FRMD4B FTL GABARAPL1 GADD45A GADD45B GBP2 GBP5 GCHFR GCNT1 GLRX GNG8 GNPTAB GPR183 H3-3A HAPLN3 HERC5 HERPUD1 HLA-DMA HLA-DQA1 HLA-DQB1 HLA-DRB1 HLA-E HPGD HPRT1 HS3ST3B1 HTATIP2 ICOS ID3 IER2 IFI6 IKZF2 IKZF4 IL10RA IL1R1 IL1R2 IL21R IL2RA IL2RB IL32 IRF1 ISG15 ISG20 JAK1 JPT1 KLF2 LAIR2 LAPTM4B LAYN LGALS1 LGALS3 LMNA LTA LTB MAGEH1 MALT1 MAN1A2 MGST2 MT-CO1 MT-ND1 MT-ND2 MT-ND3 MT-ND5 MX1 MYO1G MZB1 NABP1 NAMPT NCOA3 NCOR2 NINJ1 NMT2 NOP10 NPC2 NR4A1 OAS1 OAZ1 OTUD5 PBXIP1 PELI1 PHLDA1 PIM2 PIM3 PMAIP1 PMVK POU2F2 PPM1K PRDM1 PTP4A3 R3HDM4 RASGRP1 RCAN3 REXO2 RHOF RHOG RNF213 RPS27L RTKN2 S100A4 S100A6 S1PR4 SAMHD1 SAT1 SATB1 SCAND1 SEC14L1 SELL SERPINB9 SFT2D1 SKAP2 SLAMF1 SLC16A1 SMCHD1 SOCS3 SOX4 SPATS2L SRSF7 STAM STK17B STN1 SYNGR2 TBC1D4 TENT5C TFRC THEM4 TIGIT TLE5 TMEM154 TNFRSF18 TNFRSF1B TNFRSF4 TNFRSF9 TNIP1 TNIP3 TPP1 TRAF1 TRAF3 TRIB2 TTC39C TTN TUBB TULP4 TXN TYMP UBE2B UGP2 USP15 UXS1 VMP1 ZBTB32 ZBTB38 ZNF101

Column: pone.0315980.s004.xlsx-Feuil1-Patrimony_Treg_vs_Thelper
Genes (200): A4GNT ACKR4 ACSM1 ACY1 ADAT3 ADCY9 AFF3 ANKRD2 APAF1 APBB2 APOL2 APPL2 ARIH2 ATG4B ATP12A ATP7A ATP7B AZIN1 AZIN2 BAX BCL2A1 BCL2L1 BCL2L11 BCL2L2 BRINP1 C1GALT1 CAMP CASP1 CASP2 CASP7 CCDC116 CCDC148 CCL20 CD226 CD27 CD59 CD70 CD80 CD86 CEBPD CEBPE CERK CFAP298 CFB CHP1 CIZ1 CNNM3 COL13A1 COL4A1 COL4A2 COLGALT2 COQ8B COX8A CPEB1 CSNK1A1 CSNK1G2 CST5 CSTA CTSL CYBC1 CYTH3 DBP DCAF15 DIPK1B ECM1 EHF EPOR EXOC2 EXOC3 EXOC5 EXOC6 EXOC6B EXOC8 FBP1 FOXP2 FOXP3 FOXP4 FPGT-TNNI3K FXYD1 GALC GALT GBP1 GBP3 GBP7 GLMP GOLGA5 GOLGA7 GZMB HLA-DPA1 HLA-DQA2 HMGA1 HOXB9 HOXD9 HSPA13 ID4 IFNG IKZF2 IKZF4 IKZF5 IL10 IL10RB IL11RA IL15 IL1A IL1B IL1RN IL2 IL21 IL2RA IL2RB IL2RG IL7R IRAK4 IRF2 ITGA9 ITIH3 JAK1 JAK3 KCNIP2 KHDC4 KLF10 KLF11 LCA5L LCN2 LEPR LTA LTB LTBR MAN1B1 MKNK1 MMRN1 MOAP1 MSANTD3-TMEFF1 MYF5 NECTIN2 NFATC2 NGFR NLRP1 NUDT16 ODC1 OLR1 PACSIN2 PITX1 PLOD3 PRKAB1 PRKG1 PROS1 PRR20A PYDC2 RIPK2 SAT2 SCARA3 SCCPDH SH2D1B SH3BP4 SIRPB2 SIVA1 SLC19A2 SLC22A16 SLC25A51 SNX24 SOCS1 STAT5A STAT5B SUSD3 TBC1D1 TCF25 TDG THEM5 TIMD4 TLN1 TLN2 TLNRD1 TMEM67 TNFRSF14 TNFRSF1A TNFRSF1B TNFSF14 TNFSF18 TNFSF4 TNFSF8 TNFSF9 TP53INP1 TRAF1 TRAF2 TRAF3 TRAF4 TRAF5 TREX2 TRIB1 TTYH3 UBXN2B VCAN WFDC9 ZBTB33 ZBTB34 ZDHHC8 ZFP90 ZNF16 ZNF821

Column: pone.0315980.s004.xlsx-Feuil1-scRNA-seq_Tex_vs_all
Genes (593): ACOT7 ACP5 ACTB ACTG1 ACTR3 ADAM19 ADGRE5 ADGRG1 AFAP1L2 AHI1 AKAP5 ALDOA ALOX5AP ANAPC11 ANKRD28 ANP32B ANP32E ANXA5 AP2M1 AP2S1 APOBEC3C APOBEC3G AREG ARF6 ARID5B ARL3 ARL6IP1 ARPC1B ARPC2 ARPC4 ARPC5 ASB2 ASF1B ASPM ATAD2 ATP1B3 ATP5F1A ATP5F1B ATP5F1C ATP5MC3 ATP5MF ATP5PF AURKB BANF1 BATF BBLN BHLHE40 BIRC5 BLOC1S1 BSG BST2 BTG3 BUB3 CACYBP CALM2 CALM3 CALR CAMK1 CAP1 CAPG CAPZA1 CAPZB CARD16 CARHSP1 CARS1 CBLB CBX3 CBX5 CCDC167 CCL20 CCL3 CCL3L3 CCL4 CCL4L2 CCNA2 CCNB2 CCND2 CCT3 CCT5 CCT6A CCT8 CD151 CD164 CD2 CD27 CD2BP2 CD38 CD3D CD59 CD63 CD7 CD70 CD74 CD82 CD9 CD96 CDCA7 CDK1 CDK2AP2 CDKN2A CDKN3 CDT1 CENPE CENPF CENPH CENPK CENPM CENPN CENPU CENPW CFL1 CHCHD2 CHMP5 CHN1 CHST12 CISD2 CKLF CKS1B CKS2 CLEC2D CLSPN CLTA CMPK2 CMTM6 CNP COPE COPZ1 CORO1A COTL1 COX5A COX6C COX8A CREM CRTAM CSF1 CSGALNACT1 CSNK2B CTLA4 CTSB CTSD CTSW CXCL13 CXCR6 DAPK2 DBI DBN1 DCTPP1 DCXR DDT DDX39A DEK DHFR DNAJC8 DNAJC9 DNMT1 DNPH1 DRAP1 DTYMK DUSP4 DUT DYNC2I2 DYNLL1 EID1 EIF2AK2 EIF2S2 EIF3I ENO1 ENSA ENTPD1 EPSTI1 ERH ETFB EVI2A EWSR1 EZH2 EZR FABP5 FAM3C FASLG FDPS FEN1 FIBP FKBP1A FUT8 GADD45G GALM GALNT2 GAPDH GBP1 GBP2 GDI2 GEM GET3 GFOD1 GGCT GGH GINS2 GMNN GNG5 GNLY GOLIM4 GSTO1 GTF3C6 GTSE1 GZMA GZMB H2AX H2AZ1 H2AZ2 H3-3A H4C3 HAT1 HAVCR2 HELLS HERC5 HIF1A HINT2 HLA-B HLA-DMA HLA-DPA1 HLA-DPB1 HLA-DQA1 HLA-DQA2 HLA-DQB1 HLA-DRA HLA-DRB1 HLA-DRB5 HLA-E HM13 HMGB1 HMGB2 HMGB3 HMGN1 HMGN2 HMGN3 HMOX1 HNRNPA1 HNRNPA2B1 HNRNPA3 HNRNPAB HNRNPC HNRNPD HNRNPF HNRNPK HNRNPM HNRNPR HPRT1 HSBP1 HSD17B10 HSP90B1 HSPA9 HSPB1 ICOS ID2 ID3 IDH2 IFI16 IFI27L2 IFI35 IFI44 IFI44L IFI6 IFIT1 IFIT3 IFITM10 IFNG IFT25 IGFLR1 IKZF3 IL21R IL2RB IL2RG ILF2 INPP5F IRF7 ISG15 ISG20 ITGAE ITGB1 ITM2A JAML JPT1 KIF20B KIF22 KIFC1 KIR2DL4 KLRC1 KLRC2 KLRD1 KPNA2 KRT86 LAG3 LAGE3 LAMTOR5 LAP3 LAYN LDHA LDHB LGALS1 LGALS9 LIMS1 LMCD1 LMNB1 LSM2 LSM3 LSM4 LSM5 LSP1 LY6E LYST MACROH2A1 MAD2L1 MAD2L2 MAP2K3 MAST4 MCM2 MCM3 MCM4 MCM5 MCM6 MCM7 MDH1 MIS18BP1 MKI67 MPST MRPL51 MSN MT-ATP8 MT-ND4L MT1E MT2A MTHFD1 MTHFD2 MX1 MYDGF MYL6 MYL6B MYO7A MZT2B NAB1 NAMPT NAP1L1 NAP1L4 NASP NBL1 NCOR2 NDFIP2 NDUFA6 NDUFB3 NDUFB6 NDUFC2 NDUFS6 NDUFS8 NDUFV2 NME1 NONO NPM1 NR3C1 NSMCE1 NT5C3A NUCKS1 NUDT1 NUDT21 NUDT5 NUSAP1 OAS1 OAS3 OASL OAZ1 PA2G4 PAG1 PARK7 PARP1 PARP9 PCLAF PCNA PDCD1 PDIA6 PDLIM7 PELI1 PFN1 PGAM1 PGK1 PHF19 PHLDA1 PHPT1 PKM PLPP1 PLSCR1 PMAIP1 PMF1 POLR2G POMP PON2 PPA1 PPIA PPM1G PPP1CA PPP1CC PPP4C PRDX1 PRDX3 PRDX5 PRDX6 PRELID1 PRF1 PRKAR1A PRKAR1B PRNP PSMA1 PSMA2 PSMA4 PSMA5 PSMA7 PSMB1 PSMB2 PSMB3 PSMB6 PSMB7 PSMB8 PSMB9 PSMC1 PSMC3 PSMC4 PSMD14 PSMD4 PSMD8 PSME2 PTMA PTMS PTPN22 PTPN6 PTPN7 PTTG1 RAB27A RAC1 RAD21 RALA RALY RAN RANBP1 RBBP4 RBBP7 RBPJ RBX1 RGS1 RGS16 RGS2 RHEB RHOA RHOB RIN3 RNASEH2A RNF19A RPA3 RPS27L RRM1 RRM2 RSAD2 RTRAF RUNX3 SAE1 SAMD9L SAMSN1 SARDH SCCPDH SDF2L1 SEC11A SELENOH SELENOT SEPTIN7 SERBP1 SET SFXN1 SH2D2A SHMT2 SIRPG SIVA1 SKA2 SLA SLA2 SLBP SLC16A3 SLC25A3 SLC25A5 SLC27A2 SLC3A2 SLC7A5 SLIRP SMC2 SMC3 SMC4 SMCO4 SNAP47 SNRNP25 SNRPB SNRPD1 SNRPE SNRPF SNRPG SNU13 SNX9 SOD1 SOX4 SPATS2L SPCS2 SPRY1 SQLE SRGAP3 SRGN SRI SRP14 SRP9 SRSF3 SRSF9 SSRP1 STAT1 STAT3 STIP1 STMN1 SUB1 SUMO1 SUMO2 SURF4 SYNGR2 TALDO1 TAP1 TBC1D4 TCF19 TFDP1 TIGIT TIMM8B TK1 TMBIM6 TMEM106C TMEM14C TMEM167A TMIGD2 TMPO TMX1 TNFRSF18 TNFRSF1B TNFRSF4 TNFRSF9 TNFSF10 TNFSF4 TNIP3 TNS3 TOP2A TOX TOX2 TPI1 TPM3 TPM4 TPX2 TRAF5 TSPAN5 TUBA1B TUBB TWF2 TXN TXNDC17 TYMP TYMS UBE2A UBE2C UBE2F UBE2L3 UBE2L6 UBE2N UBE2T UHRF1 UQCC2 USP1 USP18 VCAM1 VCP VDAC1 VOPP1 WARS1 WDR1 XAF1 XRCC5 XRCC6 YBX1 YEATS4 YWHAE YWHAH YWHAQ ZBED2 ZCRB1 ZFP36L1 ZWINT

Column: pone.0315980.s004.xlsx-Feuil1-Patrimony_Tex_vs_all
Genes (200): A4GNT ACACB ACAN ACY1 ALCAM ALOX5 ANP32A ANP32B ATP12A AZIN2 B2M BID BPNT2 CAMP CASP7 CCL2 CCL22 CCL28 CCR1 CCR3 CCR5 CD19 CD226 CD247 CD27 CD274 CD4 CD47 CD80 CD86 CD8A CEACAM1 CENPK CENPO CENPP CENPQ CENPT CERK CHST8 CILP CIZ1 CNMD COL20A1 COL2A1 CREB3L1 CRIP1 CSF1R CSNK1G2 CST2 CXADR CXCR5 DCBLD1 DES DESI1 DFFA DGKQ DYNC2LI1 EDA2R ELANE FCGR3A FCGR3B FGB FKTN FUT4 GBP3 GLIPR1 GLRA2 GPR50 GRAMD1A GRAMD1B GRAMD1C GRAMD2A GZMB HDC HLA-A HLA-DMB HLA-DOA HLA-DPA1 HLA-DPB1 HLA-DQA2 HLA-DQB1 HLA-DRA HLA-DRB1 HLA-DRB5 HLA-E HLA-G HS3ST3B1 IDE IFIT2 IFIT3 IFNA14 IFNA21 IFNA5 IFNA8 IFNGR1 IFNGR2 IGFL1 IGFL2 IGFL3 IGSF8 IL15 IL2RA INS INS-IGF2 ITGAD ITGB3BP ITGB7 JPT1 JPT2 KHDC4 KIAA1586 KLRB1 KLRC1 KLRC2 KLRD1 KLRG2 KRT15 KRT39 LCK LGALS3BP LGALS4 LGALS9 LGALS9B LGALS9C LILRA4 LILRB1 LTA LTF MACIR MAMDC2 MARCHF1 MLANA MTHFD2L NEBL NECTIN2 NIT2 OAS2 OAS3 OIP5 PALM PARP14 PDCD1LG2 PDCD2 PDLIM1 PF4V1 PHACTR4 PKIG PMP2 PMP22 PRF1 PRKCSH PTMA PVR QSOX1 RESF1 RRM2B RSAD2 S100A12 SECTM1 SERPINB9 SESTD1 SIRPA SIVA1 SLC25A28 SOCS1 SPINK7 SRGN ST3GAL4 STAT5B STMN1 STMN3 SUSD3 TAPBP TIMP1 TLN1 TLNRD1 TMEM106C TMEM160 TMOD2 TNFRSF4 TNFSF18 TNFSF9 TOMM7 TPBG TRAF1 TRAF3 TREX2 TRIM38 TRNT1 TRPC7 TSPAN33 TSPAN7 TXNDC17 UFC1 VCAN VPREB1 WDR45B ZAP70 ZNF236 ZNF428

Column: pone.0315980.s004.xlsx-Feuil1-scRNA-seq_Tex_vs_Tcyt
Genes (610): ACOT7 ACP5 ACTB ACTG1 ACTR3 ADAM19 ADGRE5 AFAP1L2 AHI1 AHR AIF1 AKAP5 ALDOA ALOX5AP ANAPC11 ANKRD28 ANKRD35 ANP32B ANP32E ANXA5 AP2M1 AP2S1 APOBEC3C AREG ARF6 ARID5B ARL3 ARL6IP1 ARPC1B ARPC2 ARPC4 ARPC5 ASB2 ASF1B ASPM ATAD2 ATP1B3 ATP5F1A ATP5F1B ATP5F1C ATP5MC3 ATP5MF ATP5PF AURKB BANF1 BATF BBLN BHLHE40 BIRC3 BIRC5 BLOC1S1 BST2 BTG3 BUB3 CACYBP CALM2 CALM3 CALR CAMK1 CAPG CAPZA1 CARHSP1 CARS1 CBLB CBX3 CBX5 CCDC167 CCL20 CCL3 CCL3L3 CCL4L2 CCNA2 CCNB2 CCND2 CCNI CCT3 CCT6A CCT8 CD151 CD164 CD2 CD200R1 CD27 CD2BP2 CD38 CD3D CD59 CD63 CD7 CD70 CD74 CD82 CD8A CD9 CD96 CDCA7 CDK1 CDKN2A CDKN2C CDKN3 CDT1 CENPE CENPF CENPH CENPK CENPM CENPN CENPU CENPW CEP15 CHCHD2 CHMP5 CHN1 CISD2 CKAP2 CKLF CKS1B CKS2 CLEC2D CLSPN CLTA CMPK2 CMTM6 CNP COMMD3 CORO1A COTL1 COX5A COX8A CREM CRTAM CSF1 CSGALNACT1 CTLA4 CTSA CTSB CTSD CTSH CXCL13 CXCL8 CXCR6 DAPK2 DBN1 DCTPP1 DCXR DDT DDX39A DEK DHFR DNAJC9 DNMT1 DNPH1 DRAP1 DTYMK DUSP10 DUSP4 DUT DYNC2I2 DYNLL1 EID1 EIF2AK2 EIF2S2 EIF4E EIF4G2 ELAVL1 ENO1 ENSA ENTPD1 EPSTI1 ERH ETFB EVI2A EWSR1 EZH2 EZR FABP5 FAM3C FASLG FDPS FEN1 FIBP FKBP1A FKBP3 FKBP5 FUT8 GADD45G GALM GALNT2 GAPDH GBP1 GBP2 GDI2 GEM GFOD1 GGCT GGH GINS2 GMNN GNG5 GOLIM4 GPR171 GSTO1 GTSE1 GZMA GZMB H2AX H2AZ1 H2AZ2 H3-3A H4C3 HAPLN3 HAT1 HAVCR2 HDLBP HELLS HERC5 HIF1A HINT2 HLA-DMA HLA-DPA1 HLA-DPB1 HLA-DQA1 HLA-DQA2 HLA-DQB1 HLA-DRA HLA-DRB1 HLA-DRB5 HM13 HMGB1 HMGB2 HMGB3 HMGN1 HMGN2 HMOX1 HNRNPA1 HNRNPA2B1 HNRNPA3 HNRNPAB HNRNPC HNRNPD HNRNPF HNRNPK HNRNPLL HNRNPM HNRNPR HPRT1 HSBP1 HSP90AB1 HSPB1 HSPD1 ICOS ID2 ID3 IDH2 IFI16 IFI27L2 IFI35 IFI44 IFI44L IFI6 IFIT1 IFIT3 IFITM10 IFNG IGFLR1 IKZF3 IL21R IL2RB ILF2 ILF3 INPP5F IRF7 ISG15 ISG20 ITGA1 ITGAE ITM2A IVNS1ABP JAML JPT1 KHDRBS1 KIF20B KIF22 KIFC1 KIR2DL4 KLRC1 KLRC2 KPNA2 KRT86 LAG3 LAGE3 LAP3 LAYN LCP2 LDHA LDHB LDLRAD4 LGALS3 LGALS9 LIG1 LIMS1 LMCD1 LMNB1 LSM2 LSM3 LSM4 LSM5 LSP1 LY6E LYST MACROH2A1 MAD2L1 MAD2L2 MAP2K3 MAST4 MCM2 MCM3 MCM4 MCM5 MCM6 MCM7 MDH1 MIS18BP1 MKI67 MPG MPST MRPL51 MT-ATP8 MT1E MT2A MTHFD1 MTHFD2 MX1 MX2 MYL6 MYL6B MYO7A MZT2B NAB1 NAMPT NAP1L1 NAP1L4 NASP NBEAL1 NBL1 NCF4 NCOR2 NDC80 NDFIP2 NDUFB3 NDUFC2 NDUFV2 NELL2 NME1 NMI NONO NPM1 NR3C1 NSMCE1 NT5C3A NUCKS1 NUDC NUDT1 NUDT21 NUDT5 NUSAP1 OAS1 OAS3 OASL OAZ1 PA2G4 PAG1 PARK7 PARP1 PARP9 PCLAF PCNA PDCD1 PDE4D PDIA6 PDLIM7 PELI1 PELO PGAM1 PGK1 PHF19 PHLDA1 PHPT1 PHYKPL PIM3 PKM PLPP1 PLSCR1 PMAIP1 PMF1 PMVK POMP PON2 PPA1 PPM1G PPP1CC PPP4C PRC1 PRDX1 PRDX3 PRDX5 PRDX6 PRKAR1A PRKAR1B PRNP PSIP1 PSMA1 PSMA2 PSMA3 PSMA4 PSMA5 PSMA7 PSMB2 PSMB3 PSMB7 PSMB8 PSMC1 PSMC3 PSMD14 PSMD8 PSME2 PTBP1 PTMA PTMS PTPN22 PTPN7 PTTG1 RAB27A RAB3GAP1 RAC1 RAD21 RALA RALY RAN RANBP1 RBBP4 RBBP7 RBMX RBPJ RBX1 RETREG1 RGCC RGS1 RGS10 RGS16 RGS2 RHBDD2 RHEB RHOA RILPL2 RIN3 RNF19A RPA3 RPS27L RRM1 RRM2 RSAD2 RTRAF RUNX3 SAE1 SAMD9L SAMSN1 SARDH SCCPDH SEC11A SELENOH SEPTIN7 SERBP1 SET SFPQ SFXN1 SGK1 SH2D2A SHMT2 SIRPG SIT1 SIVA1 SKA2 SLA SLA2 SLBP SLC16A3 SLC25A3 SLC25A5 SLC27A2 SLC3A2 SLC7A5 SLIRP SMC2 SMC3 SMC4 SMCO4 SMS SNAP47 SNRNP25 SNRPB SNRPD1 SNRPE SNRPF SNRPG SNU13 SNX9 SOD1 SOX4 SPATS2L SPOCK2 SPRY1 SQLE SRGAP3 SRGN SRI SRP9 SRSF10 SRSF2 SRSF3 SSRP1 STAT1 STAT3 STIP1 STK17B STMN1 SUB1 SUMO2 SURF4 SUSD3 SYNGR2 TACC3 TALDO1 TANK TAP1 TBC1D4 TCF19 TFDP1 TIGIT TIMM8B TK1 TMBIM6 TMEM106C TMEM14C TMEM167A TMIGD2 TMPO TMX1 TNFAIP3 TNFRSF18 TNFRSF1B TNFRSF25 TNFRSF4 TNFRSF9 TNFSF10 TNFSF4 TNIP3 TNS3 TOP2A TOX TOX2 TPI1 TPM4 TPX2 TRAF1 TRAF5 TSPAN14 TSPAN17 TSPAN5 TUBA1B TUBB TUBB4B TWF2 TXN TXNDC17 TYMP TYMS UBALD2 UBE2A UBE2C UBE2F UBE2L6 UBE2N UBE2S UBE2T UHRF1 UQCC2 USP1 USP18 VCAM1 VCP VDAC1 VIM VMP1 VOPP1 WARS1 WDR1 WHRN XAF1 XRCC5 XRCC6 YBX1 YEATS4 YWHAE YWHAH ZBED2 ZCRB1 ZFP36L1 ZNRF1 ZWINT

Column: pone.0315980.s004.xlsx-Feuil1-Patrimony_Tex_vs_Tcyt
Genes (200): A4GNT ACACB ACAN ACY1 ADAM10 ADCY9 ALOX5 ANP32A ANP32B ATP12A AZIN2 B2M BCL2A1 BID BPNT2 CAMP CASP7 CCL2 CCL22 CCL28 CCR1 CCR3 CCR5 CD19 CD226 CD247 CD27 CD274 CD4 CD47 CD79A CD79B CD80 CD86 CD9 CEACAM1 CENPC CENPK CENPO CENPP CENPQ CENPT CERK CHST8 CILP CIZ1 CLEC2D CNMD COL2A1 CRIP1 CSF1R CSNK1G2 CST2 CXADR CXCR5 DCBLD1 DES DESI1 DFFA DGKQ DYNC2LI1 EDA2R ELANE FCGR3A FCGR3B FGB FKTN FUT4 GBP3 GLIPR1 GLMP GLRA2 GPR50 GRAMD1A GRAMD1B GRAMD1C GRAMD2A GRAMD2B GZMB HLA-A HLA-DMB HLA-DOA HLA-DPA1 HLA-DPB1 HLA-DQA2 HLA-DQB1 HLA-DRA HLA-DRB1 HLA-DRB5 HLA-E HLA-G HS3ST3B1 IDE IFIT2 IFIT3 IFNA14 IFNA21 IFNA5 IFNA8 IFNGR1 IFNGR2 IGSF8 INS INS-IGF2 ITGB3BP ITGB7 ITK JPT1 JPT2 KHDC4 KIAA1586 KLRB1 KLRC1 KLRD1 KLRG2 KRT15 KRT39 LCK LGALS3BP LGALS4 LGALS9 LGALS9B LGALS9C LILRA4 LTF MACIR MAMDC2 MARCHF1 MLANA MLPH MTHFD2L NAGK NEBL NECTIN2 OAS2 OAS3 OIP5 PALM PARP14 PDCD1LG2 PDCD2 PDE6G PDLIM1 PF4V1 PHACTR4 PKIG PMP22 PRF1 PRKCSH PTGFRN PTMA PVR QSOX1 RESF1 RSAD2 S100A12 SCN1B SECTM1 SERPINB9 SESTD1 SIRPA SIVA1 SLC25A28 SOCS1 SPINK7 SRGN ST3GAL4 STAT5B STMN1 STMN3 SUSD3 TAPBP TIMP1 TLN1 TLN2 TLNRD1 TMEM106C TMEM160 TNFRSF11A TNFRSF4 TNFSF18 TNFSF9 TOMM7 TPBG TRADD TRAF1 TRAF2 TRAF3 TREX2 TRIM38 TRNT1 TRPC7 TSPAN7 TXNDC17 VCAN VPREB1 WDR45B ZAP70 ZNF236 ZNF428
